Paper: PMC9260445
Gene lists read by software from the paper's tables and supplementary files (Rummagene). Names were converted to human gene symbols, whatever the organism studied; row order is not kept.

Column: main.nxml--Participant_Code
Caption: value, respectively in healthy subjects (Fig. 1Ai and 1Aii & Fig. 1Bi and 1Bii). **Table 2**  FA and ADC values of tibial nerve in healthy males and femalesC1C2C3C4C5C6C7C8C9C10C11C12C13C14C15C16C17C18C19C20C21C22C23
Genes (13): SUPT20H PLAC8 C5 C7 C9 C2 C4A C6 NUCLEOLIN C3 BBS9 C12orf57 TBL1XR1
